Paper: PMC12580880 (part 6 of 20)
Source: Rummagene, which extracts columns of genes from supplementary tables. Genes are given as human symbols even where the study used another organism, and not in the table's order.

Column: CAS-116-3066-s010.xlsx-Breast_down-Breast_M_252
Genes (49): ANAPC10 ATP6V1G1 AUH BOD1 BUD31 C1D CAMTA1 CDK7 COX16 DPM1 ECD EMC4 ENSA EXOSC9 FAM174A FAM229B GABARAPL2 H2AZ1 H3-3A HAT1 HNRNPH2 INTS14 MRPL42 MYL12B NBDY PFDN4 PNMA8B PRPF18 RAMAC RDH14 RLIG1 RPF1 SARAF SARNP SDHAF3 SF3B6 SKP1 SRI STMP1 STX18 SUMO2 TM2D1 TMBIM4 TMEM59 TPRKB TTC19 UNC50 ZNF410 ZNF727

Column: CAS-116-3066-s010.xlsx-Breast_down-Breast_M_400
Genes (76): AGFG1 AGO3 ANKRD16 BCL7C BORCS8-MEF2B C1orf35 C2orf15 C6orf136 C9orf50 CASC3 CCNYL1 CFAP65 DGCR6L DGKH DHDH DNAJC9 E2F3 ECPAS FANCG FHIP2A FNIP1 GAPVD1 GOLGA4 GSK3B H4C15 HAUS5 HECTD1 HIPK2 HOXB2 IRF2BP1 ITPRIPL2 LIN7B LRRC3B MACROH2A1 MOSPD3 MTMR3 NUDT2 NUP50 OCRL PRDM4 PTPN11 RABL2A RABL2B RARG RC3H1 RIPK1 RNASEH2A RRAS2 RSPH9 SH3GLB1 SLC25A13 SLC5A2 SMURF1 SNX19 SOCS4 SWI5 TENT4A THRAP3 TLCD4 TOR1AIP2 TPR TRIM44 TRIO TRIP12 TSLIG3C UBE3C UNK USP24 USP9X VPS54 WHAMM ZBTB45 ZFP91 ZNF385C ZNF563 ZNF843

Column: CAS-116-3066-s010.xlsx-Breast_down-Breast_M_409
Genes (44): ACSL4 AP3S1 ARL5A ATG12 ATP13A3 BLTP3B C15orf40 C21orf58 C2orf68 CDAN1 CDC27 CEMIP2 DENND4A DPF2 EAF1 FBF1 FLT1 GDPGP1 IFNGR2 LIMS1 METTL9 MKS1 MORF4L1 MZF1 NCOA7 OSTF1 PDE10A PLPP1 PPP3CC RAP1B SLC16A1 SLC2A11 SPRED1 SRPX STOM TEX22 UNKL VAMP1 YAF2 ZNF254 ZNF311 ZNF334 ZNF425 ZNF517

Column: CAS-116-3066-s010.xlsx-Breast_down-Breast_M_450
Genes (12): CHCHD1 COA3 COA6 COMMD7 CRADD PIN4 POLR3K RNF167 SMURF2 SNRNP25 TADA3 ZSWIM7

Column: CAS-116-3066-s010.xlsx-Breast_down-Breast_M_496
Genes (17): CYP26A1 EFHD1 GRIK1 IGF1R ITPR1 KCNMB2 LAMP5 MPP7 NTS PRKAA2 RASL11B SLC38A1 SLC7A3 ST8SIA6 THSD4 TMEM130 WNK3

Column: CAS-116-3066-s010.xlsx-Breast_down-Breast_M_509
Genes (33): ACE2 AFMID AGPS ARHGAP18 AZIN2 CCHCR1 DEPDC7 DVL2 FAR2 FBXL8 FBXO44 FZR1 GGT7 GTF2IRD1 H2AC25 H2BC15 H2BC26 HSF4 LCN15 ME2 MYRFL NINJ1 PRPF40B PSORS1C1 PSORS1C2 RCSD1 SCGN SFI1 SH3GLB2 SRC TEKTIP1 TMEM163 TMEM54

Column: CAS-116-3066-s010.xlsx-Breast_down-Breast_M_858
Genes (40): ANAPC10 ATP6V1G1 BOD1 BUD31 C1D CAMTA1 CDK7 COX16 DPM1 EMC4 ENSA FAM174A GABARAPL2 H2AZ1 H3-3A HAT1 INTS14 MYL12B NBDY PFDN4 PRPF18 RAMAC RDH14 RPF1 SARAF SARNP SDHAF3 SF3B6 SKP1 SRI STMP1 STX18 SUMO2 TMBIM4 TMEM59 TPRKB TTC19 UNC50 ZNF410 ZNF727

Column: CAS-116-3066-s010.xlsx-Breast_down-Breast_M_99
Genes (204): ABCA12 ABCC8 ABRACL ACSM1 ADA ADGRV1 AKNA ANO9 ANXA13 ARHGEF10 ARHGEF37 ATXN7L3B B4GALNT4 BRSK1 BTRC BUB3 C1orf226 CACNA1F CACNA1G CAPN8 CATSPERG CCDC120 CCDC158 CCDC88C CD8B2 CDC50B CELSR2 CHDH CHRNB2 CLMB CMTM4 CNNM4 COL9A2 COX6B2 CSMD2 CSRNP2 CYP26A1 DHRS13 DLL3 DNAAF19 DNAH1 DNAH14 DNAJC12 DPYS ECT2 EFHD1 EPS8L1 ERBB2 ERBB3 ERMP1 ETV4 ETV5 FAM187A FAM227A FAM234B FBP1 FHDC1 FHIP1A FLRT3 FNTA FOXA3 GATA3 GGTLC3 GLOD5 GNG4 GOT2 GP6 GRB14 GRID2IP GRIK1 GRIN3A GSTCD GTF3C4 HABP2 HACD3 HCAR1 HHAT HNF1A HOMER1 HOOK1 HS6ST2 HSBP1 HYDIN IFNE IGF1R IGSF9 IL20RA INPP5J IQCE IRX3 IRX5 ITPR1 JAKMIP3 KCNC1 KCNC2 KCNK1 KCNMB2 KCNS3 KNDC1 KRT19 KRTAP5-1 LAMP5 LHFPL5 LMNTD2 LOC102724197 LRP2 LRRC8E LRRIQ1 MAP3K1 MATCAP2 MEX3A MMP10 MNMIP1 MPP7 MUC1 MYRF NFRKB NHSL3 NOS1AP NR2E3 NTS ODAD1 PARD6B PCP4 PHF21B PIANP PLA2G10 POF1B PPM1H PRKAA2 PRMT6 PRR36 PTPN20 RAB17 RAB3IP RALGPS1 RASEF RASL11B RBP1 RNF43 RNF44 RTL10 RUNX2 SAMD12 SBK1 SCML2 SCTR SDR42E1 SEMA4B SERAC1 SERPINA3 SERTAD4 SHANK2 SHROOM3 SHTN1 SIPA1L1 SIX2 SIX4 SLC16A5 SLC22A5 SLC35D4 SLC38A1 SLC44A3 SLC47A1 SLC52A1 SLC7A3 SLITRK6 SMARCC1 SORL1 SPIN1 SPTSSB SSX2IP ST8SIA6 SYT2 SYT7 TCAF2 TESC TESMIN TFAP2A THSD4 TMEM130 TMEM229B TMEM61 TMEM87B TMSB10 TMSB4X TPMT TRIM17 TRIM26 TRIM37 TRIM59 TRPS1 TSPAN5 TYW5 UGT2B15 VAV3 VTCN1 WNK3 ZBTB22 ZBTB5 ZNF101 ZNF107 ZNF98 ZPLD1

Column: CAS-116-3066-s010.xlsx-Breast_down-Breast_M_993
Genes (37): ADAT3 AGTRAP ATG7 ATXN3 BLOC1S4 CLEC5A COMT DNAAF9 DPM2 DRG2 HSPBP1 KIF13A LYPLA2 MCM3 MIF NUBP1 OGA OTUB1 PKM PLIN3 POC1A PSMG3 PYM1 QTRT1 SIRT6 SLC35A2 SNAPC2 SUMF2 SYNGR2 THOC6 THOP1 TIMM17B TMEM208 UACA UTS2B ZBTB37 ZMYND19

Column: CAS-116-3066-s010.xlsx-Liver_up-Liver_M_1318
Genes (113): ABCC11 ABCC12 ABCC9 ACHE ACO1 ADA ADAMTSL3 ADGRA3 ADK AGL ANKRD28 APBA1 APOOL ARHGEF26 BAHD1 BEX2 C1QTNF9 CELF1 CNTLN CPNE7 CRY2 DCAF11 DEPDC7 DHCR24 DNAJC16 ERCC5 ERMAP ERMARD FBXL4 FBXW2 FECH FGFRL1 FITM1 FKBP1A GCFC2 GLUD1 GNE GSPT2 HGSNAT INPP5K IVD KCTD3 LONP2 LRBA MAGI1 MAP1LC3C MAPK9 MCCC2 MEF2A MICU3 NARS2 NR2C1 NUCKS1 OCIAD1 PACC1 PDE3B PDSS2 PDXDC1 PGAP3 PIEZO1 PIGL PKD1L1 PLXNA1 PPM1A PPM1F PRAF2 PTCD3 PTGR3 PTPRF RAPGEF2 RDH11 REV1 RILPL1 RMND5A RPL3L SAMD5 SC5D SCP2 SECISBP2L SEPSECS SERF1B SHLD2 SIK2 SIMC1 SLC22A31 SLC35D1 SLC35E4 SLC39A9 SMIM14 SNTB1 SP6 SPG7 SPRED3 SRD5A1 TAF7L TANGO6 TIGD2 TMED3 TMEM170B TMEM192 TMEM245 TMPRSS11A TOMM34 TOR1AIP2 UBR3 VPS72 WDR54 WDR7 XRN1 ZNF254 ZNF33A ZNF445 ZNF451

Column: CAS-116-3066-s010.xlsx-Liver_up-Liver_M_1329
Genes (104): ABI1 ACBD4 ACP6 AGPAT1 AKNA ALKBH4 ARHGEF37 ARHGEF40 BAZ1A BAZ2A BMAL2 BOLA1 C11orf96 C16orf86 C19orf73 CAMKMT CAMSAP2 CCDC170 COXFA4L3 CYSRT1 DENND5A DEPDC4 DMAC1 DUOX2 DUOXA2 EP400 FAM43A FAM50B FBXL13 FBXO8 FRK GHDC GLIS3 HDAC4 HIF1A HLA-E ICAM1 IST1 JAK1 KCNE2 KDM4D KLHL22 KLHL26 LIMCH1 LIPT2 LMX1A LRRC45 MAP3K8 MARK3 METRN MINDY2 MLKL MLXIP MOAP1 NLRX1 NUTM2D PHF7 PIAS1 PIGQ PLCZ1 PPA1 PRRC2B PSTK PXMP4 RAG1 RHOQ RNASE13 RNF10 RNF26 RNF43 RRAGC RSRC2 RUNX1 SIDT2 SKP2 SLC2A11 SLC30A3 SLC68A1 SMIM10L2B SNTB2 SP5 SPDYE12 SPHK2 STK17A STK24 SYN1 TAB1 TGFB3 TMEM129 TMEM139 TMEM217 TMEM87B TNFAIP8 TNFRSF10A TTBK1 UBE2D1 WTAP ZNF138 ZNF143 ZNF18 ZNF491 ZNF575 ZNF768 ZNF771

Column: CAS-116-3066-s010.xlsx-Liver_up-Liver_M_1518
Genes (65): ADAMTS1 ADAMTS4 ADAMTS9 AKAP12 AP3S2 ARG2 AURKA BIVM BMP2 BTG3 CACFD1 CAPS2 CCDC142 CEP57L1 CHMP1B CHSY1 CRTC1 CTNNAL1 DCLRE1A DHDH DNAJB5 DUSP28 DUSP5 ERFE F2RL3 FCSK FOSL1 GLA HK2 IRF4 KCTD10 KCTD18 LDAH LDLRAP1 MAPRE1 MTERF4 MXD1 OARD1 PELO RAC1 RAPGEF6 RELT RETREG3 RIPK2 SDCBP SERPINB9 SGPL1 SHTN1 SLC46A1 SMNDC1 SPHK1 TM4SF1 TMEM88 TNC TNFAIP6 TTC31 UBE3B UPP1 USP40 ZNF267 ZNF444 ZNF497 ZNF619 ZNF669 ZNF764

Column: CAS-116-3066-s010.xlsx-Liver_up-Liver_M_1602
Genes (85): ABCC11 ABCC9 ACHE ADGRA3 ADK AGL ANKRD28 APBA1 APOOL ARHGEF26 BAHD1 BEX2 C1QTNF9 CELF1 CNTLN CPNE7 CRY2 DCAF11 DEPDC7 DHCR24 DNAJC16 ERMAP ERMARD FBXL4 FGFRL1 FITM1 FKBP1A GCFC2 GLUD1 GNE IVD KCTD3 LONP2 LRBA MAGI1 MAPK9 MCCC2 MICU3 NUCKS1 OCIAD1 PACC1 PDE3B PDSS2 PDXDC1 PGAP3 PIEZO1 PIGL PLXNA1 PPM1A PPM1F PRAF2 PTGR3 RAPGEF2 RDH11 RILPL1 RMND5A RPL3L SAMD5 SC5D SCP2 SECISBP2L SEPSECS SERF1B SHLD2 SIK2 SIMC1 SLC22A31 SLC35D1 SLC35E4 SMIM14 SNTB1 SP6 SPG7 SPRED3 SRD5A1 TMED3 TMEM192 TOMM34 TOR1AIP2 UBR3 WDR54 XRN1 ZNF254 ZNF445 ZNF451

Column: CAS-116-3066-s010.xlsx-Liver_up-Liver_M_164
Genes (79): AASDHPPT ACVR1C AGPS ANGEL2 ANKEF1 ANKRD49 BCL2L10 C1D C1GALT1 CASD1 CFAP418 CPNE3 CUL2 CUL5 DCUN1D1 DIPK1A DLGAP2 DPY19L4 DTD2 ERLIN2 FAM20B FBXO3 FZD5 GOLIM4 GSTCD HLTF IMPACT INTS2 KLHL8 L3HYPDH LENG8 LRP6 MAP7 MAPK11 MBTPS2 MC1R MEMO1 MIGA1 MTFR1 NDC1 NDFIP1 NECTIN3 NFATC3 PLS1 POT1 PPIP5K2 PROX1 RBBP9 RBM47 RLIG1 RNF141 RNFT1 RP9 SIAH2 SLC35A1 SLC35A3 SLC35B3 SMIM10L1 SNX4 SP4 TMBIM4 TMEM106B TMEM168 TMEM64 TRMT13 TSPAN1 TSPAN6 UBE2G1 UBE3A UBL3 ZBTB6 ZCCHC10 ZMYND11 ZNF101 ZNF12 ZNF326 ZNF507 ZNF783 ZSCAN32

Column: CAS-116-3066-s010.xlsx-Liver_up-Liver_M_174
Genes (77): ABCB10 AKAP11 AKTIP ANP32E APC ARID2 ARL14EP BORCS7 BRCC3 BROX C2orf69 C5orf24 CCDC91 CD164 CHRM3 CLCN3 CMPK1 DCPH1 DNAAF2 EEF1AKMT2 ELMOD2 ERCC6 EXOC6 FAM227B FBXL3 GABPA GNPNAT1 GOLM2 GRHL3 GTF2A1 HFE HYCC2 IDH3G IFT54 JKAMP KIF3B KRCC1 LAMTOR3 LRRC57 LYPLA1 MICU2 MINPP1 MIPOL1 MRPL42 NDUFA5 NEK5 OCLN PABIR1 PHKB PIGX PPTC7 PRDM10 PUM2 RAB33B RAD23B RIMOC1 RNF14 SATB2 SCML2 SCOC SEC23A SLAIN2 SLC17A5 SRP9 SVIP TASOR TBL1XR1 TMEM68 TMTC3 TRAPPC6B TRIM23 TRUB1 TTC33 UBTD2 YIPF4 ZHX1 ZNF148

Column: CAS-116-3066-s010.xlsx-Liver_up-Liver_M_182
Genes (23): ACMSD ARG1 ASCC1 ASL ASS1 CPS1 FER1L5 GLI1 GMNC HGD HMCN2 HPD MTCL1 NUTM2F OXNAD1 POR PRDX6 PSD3 RAB11B SLC16A14 SLC25A15 SV2B TNFSF13B

Column: CAS-116-3066-s010.xlsx-Liver_up-Liver_M_279
Genes (99): ABHD17A ACTN1 ADAMTS1 ADAMTS4 ADAMTS9 AKAP12 AMIGO1 ANKRD53 AP3S2 ARG2 ARHGEF39 AURKA BIVM BMP2 BTG3 CACFD1 CAPS2 CARD19 CCDC142 CCDC158 CEP57L1 CFAP45 CHMP1B CHSY1 CNN3 CRTC1 CTNNAL1 DCLRE1A DHDH DNAJB5 DUSP28 DUSP5 ERFE F2RL3 FCSK FOSL1 GATAD1 GDF9 GLA GLI4 GRK2 HK2 ICMT INSYN2A IQCJ-SCHIP1 IRF4 KCTD10 KCTD18 LDAH LDLRAP1 LIG4 LRRC14 MAPRE1 MARCHF3 MCTP2 MTERF4 MTHFSD MXD1 NKRF NLRP2B OARD1 OXLD1 PELO PLEKHG7 RAC1 RAPGEF6 RELT RETREG3 RIPK2 SARM1 SAT1 SCHIP1 SDCBP SERPINB9 SGPL1 SHTN1 SLC46A1 SLX4IP SMNDC1 SPHK1 STX11 TM4SF1 TMEM88 TNC TNFAIP3 TNFAIP6 TRIM38 TRPV1 TTC31 UBE3B UPP1 USP40 ZNF251 ZNF267 ZNF444 ZNF497 ZNF619 ZNF669 ZNF764

Column: CAS-116-3066-s010.xlsx-Liver_up-Liver_M_310
Genes (39): AAK1 ADAM17 ASB12 ASTN2 C12orf76 CAMSAP1 CATSPERE CIMIP2B CITED1 COLQ CST3 CXCL2 DDHD1 DYRK2 DZIP3 FHIP1B FZD6 GCM1 IP6K2 ITGB3 KLF15 MED10 NRBP2 NUDT13 PARP3 PDPR PI15 PLEKHF1 PLIN3 SAXO4 SFN SLC25A45 SLCO5A1 TEKT5 TMEM143 TNS2 ZNF564 ZNF76 ZNF784

Column: CAS-116-3066-s010.xlsx-Liver_up-Liver_M_587
Genes (23): ACSF3 ANAPC15 CHCHD5 DMTF1 EEFSEC ELP5 FBXO32 GALE MPI MRPL11 MRPS18B MTFMT NUAK1 PEX16 PMVK POLDIP2 PTPMT1 RCC1L SNRNP25 TACO1 TMEM177 TRUB2 TXN2

Column: CAS-116-3066-s010.xlsx-Liver_up-Liver_M_702
Genes (45): ANKRD46 ARPC1B C16orf46 CAPN2 CEP70 CHRM5 CPEB3 CSRNP2 CTSD CYP20A1 DBT DCUN1D4 DPP7 EHBP1 EI24 EPHB1 FAM184A FBXL17 GGN GSK3B HDHD2 ITCH L2HGDH MAJIN MDN1 MFAP3L MTM1 MYO7B NEU3 PIK3R1 RAI1 RAP2C SNX18 STX17 TEX2 THRB TNNI1 TRPM4 TSPO TTPAL ULBP1 USF3 XPNPEP3 YEATS2 ZYG11B

Column: CAS-116-3066-s010.xlsx-Liver_up-Liver_M_810
Genes (40): AASDHPPT AGPS BCL2L10 C1D C1GALT1 CASD1 CFAP418 CPNE3 DCUN1D1 DPY19L4 ERLIN2 FAM20B FBXO3 GOLIM4 HLTF INTS2 LENG8 MAPK11 MEMO1 MIGA1 MTFR1 NDFIP1 NECTIN3 NFATC3 PLS1 PPIP5K2 RBBP9 RLIG1 RP9 SLC35A1 SLC35A3 SNX4 SP4 TMBIM4 TMEM106B TMEM64 TSPAN6 UBE2G1 ZMYND11 ZNF783

Column: CAS-116-3066-s010.xlsx-Liver_up-Liver_M_811
Genes (19): ANGEL2 ANKEF1 CUL5 DTD2 IMPACT MAP7 MBTPS2 POT1 RNF141 SLC35B3 TMEM168 TRMT13 UBE3A UBL3 ZBTB6 ZNF101 ZNF326 ZNF507 ZSCAN32

Column: CAS-116-3066-s010.xlsx-Liver_up-Liver_M_836
Genes (31): ABCB10 ANP32E ARID2 ARL14EP BORCS7 C2orf69 C5orf24 CCDC91 CD164 CMPK1 EEF1AKMT2 EXOC6 GOLM2 KIF3B LYPLA1 MICU2 MIPOL1 MRPL42 NDUFA5 PABIR1 PIGX RAD23B SATB2 SCOC SEC23A SLC17A5 SRP9 TRAPPC6B TRUB1 TTC33 ZHX1

Column: CAS-116-3066-s010.xlsx-Liver_up-Liver_M_84
Genes (98): ACTB ACTG1 ACTMAP ANKRD24 ARPC2 ARSA ASPSCR1 BLCAP C2orf92 C9orf43 CALML6 CAP1 CAPN3 CD58 CD63 CDK5RAP3 CFAP61 CLIC1 COLGALT1 COPS4 COX14 CREB3L4 CTNNA1 CTSL CWC27 CXorf65 CYB5R4 CYSTM1 DCST2 DNAJC8 DUSP9 FHL2 FTH1 GANC GHRL GIT2 GOLGA1 HMG20B HMGA1 ITGB5 KCNF1 KCTD9 LARGE2 LCN12 MAP1S MAP7D3 MAPK7 MBD2 MCF2 MMD MS4A6E MYL12A MYL12B OPTN P2RX4 PABPC1L PAN2 PANO1 PDLIM1 PFDN4 PLAGL2 PNN RAB9A RALB RAPGEFL1 RBM23 RECQL RGSL1 RHOA RHOG RSPO4 SAMD12 SARNP SGSM3 SH3BGRL3 SKP1 SMS SP100 SPOCD1 SPTAN1 SRSF8 STX1B TADA2A TAFA2 TMEM175 TPM3 TUBA1B TUBB TUBB2A VASP WBP1 WDR1 WDR6 YBX1 YWHAQ ZNF16 ZNF596 ZNF75D

Column: CAS-116-3066-s010.xlsx-Liver_down-Liver_M_101
Genes (171): ABCC1 ABCC4 ACER3 ADAM28 ADAP1 ANKDD1A ANKHD1-EIF4EBP3 ANKRD36 ANKRD36B ANKRD36C ANXA1 ARHGAP18 ARHGAP25 ASPHD1 ATP6V1B1 AXL B4GALNT4 BAALC BEND6 BEX4 BIRC7 C12orf75 C1QL1 C9orf78 CA9 CACNB3 CAPG CD24 CDKN2A CERS1 CFAP300 CFAP54 CHTF8 CKMT1B COL22A1 COX6B2 CPNE5 CPXM1 CRADD CRYAB CYP19A1 DBNDD2 DCAF4L1 DCX DIRAS1 DLL1 DNAH3 DUSP4 EFNA5 EIF4E3 EPHB2 EPHX3 ERP27 EXOC6B FAP FBXO41 FGF11 FGFR1 FHOD1 FIZ1 FMNL2 FMNL3 FOXF1 GAS7 GDF1 GLB1L2 GLE1 GPSM1 GREM1 GSTP1 GULP1 HDAC7 HIC1 HID1 HOPX HS3ST1 HS6ST2 IGF2BP2 ITGA3 ITGB4 ITPR3 KALRN KCNQ1 KIF26B KLK10 KLK11 LACC1 LAMA3 LDHB LMTK1 LRRC10B LXN MANEAL MCF2L MFRP MFSD6 MINAR1 MR1 MRAP2 MSC MST1R N4BP3 NAALADL1 NECAB1 NFATC1 NHS NIBAN1 NMT1 NOD1 NTM ODF2L ORAI2 OSBPL3 OSBPL5 PAQR5 PCDHA4 PDE6B PDGFRB PLEKHG4 PLEKHG5 PNMA1 PRELID3A PRKX PSAT1 PTP4A3 QTMAN R3HDM2 RAB5B RAVER2 RFLNA RIMKLB RNF167 RNFT2 RTL8B RUSF1 S100A3 S100A6 SDCCAG8 SELENOM SEMA3C SEMA7A SHISA9 SLC25A36 SLC38A10 SLC45A4 SLC4A11 SPINDOC SPRN STK39 STRA6 STXBP1 SYN3 TESC TMEM132A TMEM186 TOMM40L TPD52L1 TREX2 TRIM46 TWIST2 UCHL1 WDR24 WNT9A WSCD1 XXYLT1 ZC3H4 ZNF430 ZNF431 ZNF689 ZNF714 ZNF738

Column: CAS-116-3066-s010.xlsx-Liver_down-Liver_M_1083
Genes (54): ANLN APOBEC3B BUB1 BUB1B CDC25C CDCA2 CDK1 CENPE CENPF CEP55 CKAP2L DEPDC1 DEPDC1B DIAPH3 E2F8 EXO1 HJURP HMMR IQGAP3 KIF14 KIF15 KIF18A KIF18B KIF20A KIF23 KIF2C KIF4A KIFC1 LRRC75A MELK MKI67 NCAPG NDC80 NEIL3 NEK2 NUSAP1 PARPBP PIF1 PIMREG PRR11 RHNO1 RIBC2 RUMY2 RUMY3 SAPCD2 SGO2 SPC25 TLCD3B TMEM107 TOP2A TROAP TTK UBE2C UBE2T

Column: CAS-116-3066-s010.xlsx-Liver_down-Liver_M_1085
Genes (13): C5orf34 CCNB1 CCNB2 CDC20 CDKN3 CENPA CENPL DLGAP5 ECT2 GTSE1 PLK1 PTTG1 RUMY1

Column: CAS-116-3066-s010.xlsx-Liver_down-Liver_M_1086
Genes (9): BIRC5 CCNA2 ERCC6L FOXM1 PCLAF RDM1 SGO1 TACC3 TPX2

Column: CAS-116-3066-s010.xlsx-Liver_down-Liver_M_1099
Genes (211): ABCD1 ACTR3B ADAMTSL1 AKT3 ANGPT2 ANO4 AOC3 APP ARHGAP6 ASTN1 ATP8B4 B3GALNT1 BGN C1QTNF5 C1QTNF7 C8orf88 CALCRL CALHM5 CAMSAP3 CAP2 CAPN13 CAV1 CCDC136 CCDC3 CD226 CDC14A CDH13 CDKL1 CDKL2 CDKN1C CEP112 CEP126 CERCAM CLSTN1 COASY COL14A1 COL3A1 COL5A1 COLEC11 COQ8A CRACD CRIP2 CSGALNACT1 CTBP2 CYBRD1 DACT1 DENND2A DKK3 DLG3 EFCC1 EFHC2 ENG EPHA3 EVA1B F2R FAM107A FAM171B FBN1 FEZ1 FHOD3 FMOD FNDC11 FSTL1 FXYD6 GALNT7 GDF11 GDPD5 GGT5 GLI3 GNA14 GNB4 GNG11 GPM6A GPR180 GRINA GRK5 GUCY1A2 HACD4 HEPH HTR7 IFI27L2 IGFBP7 INTS6L IRF2BP1 ISLR ITGA9 ITM2C KIF17 KIF26A LAMA4 LCA5 LDOC1 LIG3 LRP4 LRRC15 LRRK1 LTBP1 MAML2 MAP1A MAP3K11 MEF2C MEIS1 MEX3B MFN2 MMP23B MRPL49 MTG1 MXRA7 MYLIP MYO10 NALCN NBDY NBEA NCK2 NDN NID1 NID2 NIPSNAP3B NOX4 NPAS3 NPHP1 NR2F1 NUDT19 OLFM1 OSBPL10 P2RY1 P3H2 PAM PAXIP1 PCDHB3 PCDHB6 PCSK5 PDE8B PEAR1 PEX5 PLCXD3 PLXDC2 PNMA2 POLD2 PRICKLE2 PRKD1 PTN PTPN13 PTPRN2 RAF1 RARB RBMS2 RBMS3 RECK RGS4 RGS7BP RNF144A ROBO1 RORB RPUSD4 RRAS S100A13 SCIN SCPEP1 SCRN1 SDC3 SDK1 SDK2 SELP SEPTIN11 SGCB SGCE SH3BGRL SHANK1 SLC22A5 SLC24A3 SNX29 SPARC SPATA6 SRPX STK32A STX7 SULT1C4 SVEP1 SYCP2 SYDE1 SYT3 TBXA2R TCEAL1 TCF4 TCTN2 THSD7B TIMP2 TIMP3 TMEM108 TMEM132E TMEM204 TRPC1 TSPAN15 TYRO3 VAV2 VCAM1 VSTM5 WLS ZACN ZDHHC15 ZEB2 ZFPM2 ZNF320 ZNF439 ZNF486 ZNF506 ZNF677 ZNF816 ZNF816-ZNF321P ZNF83

Column: CAS-116-3066-s010.xlsx-Liver_down-Liver_M_1110
Genes (50): AEBP1 CA8 CD47 CDH6 CLMP COL11A1 COL13A1 COL8A1 COMP CPXM2 CPZ DCLK2 DOK5 DPEP1 DPYSL2 EEIG2 FAM135B GALNT17 GJA5 GPC3 GPR78 ITGBL1 KCNK2 KCNQ3 LTBP2 LY6H MITF MMP2 MYOF NPRL3 NRL NUDT11 PAM16 PAPLN PKNOX2 PPP2R3A PRPH2 RASAL2 RHBDF1 SERPINE2 SFRP4 SGCA SLC45A1 SLITRK4 SPON1 STMN2 TBX18 THSD7A TTLL10 WT1

Column: CAS-116-3066-s010.xlsx-Liver_down-Liver_M_1116
Genes (11): CCL19 CCL21 DNAH10 EPHB6 GLCE GPRIN2 GXYLT2 MOXD1 NPNT PHF24 PRRT3

Column: CAS-116-3066-s010.xlsx-Liver_down-Liver_M_1117
Genes (10): CCDC80 COL15A1 FNDC1 KITLG MEOX1 PTGER3 THY1 TMEM119 TMSB15B TNFSF15

Column: CAS-116-3066-s010.xlsx-Liver_down-Liver_M_1119
Genes (29): C4orf46 CASP2 CCNE1 CDC45 CDT1 CENPH CENPM CLSPN CSPG5 DCLRE1B DTL E2F1 EME1 FAM111B FANCB FANCI MCM10 MCM5 MCM6 MCM7 MIS18A NSD2 ORC1 ORC6 PKMYT1 RMI2 UHRF1 WDHD1 WDR76

Column: CAS-116-3066-s010.xlsx-Liver_down-Liver_M_1120
Genes (17): ASF1B CDC25A CENPI DCK DTYMK GINS1 KIF24 MYL6B NCAPG2 NRM POLA2 RRM1 SPIN4 TCF19 TDP1 TEDC2 TFDP1

Column: CAS-116-3066-s010.xlsx-Liver_down-Liver_M_114
Genes (36): ANO10 APOL1 APOL2 B2M CXCL10 CXCL11 CXCL9 ELMO2 FGGY GRIA3 HEATR5B HLA-A HLA-B HLA-C HLA-F LAMP3 LRRC43 NMI NUB1 PATL2 PIGR PLAAT4 PSMB10 PSMB8 PSMB9 PSME1 PSME2 PSTPIP2 PTGFR SLC15A3 STAP2 TAP1 TAP2 TAPBP TRAFD1 ZNFX1

Column: CAS-116-3066-s010.xlsx-Liver_down-Liver_M_1154
Genes (9): COL12A1 GEM PELI2 PKIG RPUSD2 SPRY1 TMEM200C VEGFC ZNF184

Column: CAS-116-3066-s010.xlsx-Liver_down-Liver_M_122
Genes (122): A4GALT AANAT ADGRG1 ADPRHL1 ANKMY1 AP3M2 APOL5 ARHGAP8 ARL9 ARTN ASB8 ATP2C2 ATP7B BATF CARD6 CCDC181 CCL11 CCL8 CD44 CDCP1 CDKN2B CHST2 CILP2 CIMAP1C CLDN2 CMTR2 COL19A1 DDR2 DNAH17 DOCK8 DOLPP1 EID3 EPN1 EVA1A FADS3 FCHO1 FGF7 FHL3 FOXC1 FSTL3 GARIN5A GFPT2 GID4 GNAZ HAPLN3 HEG1 HYAL1 ICAM5 IFI16 IFT57 IGSF9B IL12A IRX2 JAK3 KIAA0232 KIAA1549L KRTAP5-1 MNMIP1 MSX1 MTHFD2 NAP1L1 NECTIN4 NPFFR1 NQO2 OSR1 PAPPA PCBD2 PCDHGB7 PDGFRL PDLIM4 PGS1 PIM2 PIP4K2A PLEKHS1 PNPLA4 POLR2E PRAG1 PRRX1 PTGES PTX3 RFX8 RHBDF2 RIPPLY1 RREB1 RTL6 SEC14L4 SECTM1 SEL1L3 SHPK SLC35F2 SLC41A1 SLC6A3 SLC9A7 SMIM22 SOX8 SPNS2 SPTLC2 SYNPO TAF4B TAF8 TBC1D32 TCTA THEM4 THNSL2 TIMCC TIPE3 TMC5 TMEM156 TMEM200A TMEM203 TNFRSF11A TNFRSF18 TNFRSF8 TNFRSF9 TPRG1L UROD WDR72 ZFC3H1 ZFP92 ZNF106 ZNF703 ZNF747

Column: CAS-116-3066-s010.xlsx-Liver_down-Liver_M_124
Genes (51): ADAM10 ADAMTS3 ARHGAP22 ARHGAP26 ARMCX3 ASAH1 BTBD19 CALU CDR2 CFAP57 CSGALNACT2 CSNK2A3 CYP2D6 CYP46A1 DEPDC5 DPY19L3 DPYSL4 EBNA1BP2 EOGT ERMN GCA GPD2 INTS8 LYN LYSMD1 MARCHF1 METTL3 MORF4L1 MPZL1 MSN NAPSA NFYC PAFAH1B2 PCP2 POLG2 PPP1R2 PRRG2 PTK2B RAD52 SNAPC1 SRSF12 STX12 TAF5 TBX6 TINF2 TMEM165 TSNARE1 TTC9C WARS1 WDR82 WIPI1

Column: CAS-116-3066-s010.xlsx-Liver_down-Liver_M_1287
Genes (36): ANXA1 ARHGAP18 C12orf75 CAPG CFAP300 CRYAB CYP19A1 DCX EPHX3 GAS7 GSTP1 GULP1 HS3ST1 HS6ST2 ITGB4 KLK10 KLK11 LDHB LMTK1 MANEAL MFSD6 MRAP2 NIBAN1 NTM PCDHA4 PNMA1 RAVER2 RTL8B S100A3 S100A6 SELENOM SEMA3C STK39 STXBP1 TOMM40L UCHL1

Column: CAS-116-3066-s010.xlsx-Liver_down-Liver_M_1289
Genes (55): ABCC1 ADAP1 ANKDD1A B4GALNT4 BAALC BEX4 BIRC7 C9orf78 CDKN2A CERS1 CFAP54 CPNE5 CRADD DIRAS1 DUSP4 FBXO41 FGF11 FHOD1 FMNL2 FMNL3 GDF1 HDAC7 HID1 HOPX IGF2BP2 ITPR3 KCNQ1 LAMA3 LXN MSC N4BP3 NAALADL1 NOD1 OSBPL3 PLEKHG4 PLEKHG5 PRELID3A PRKX RIMKLB RNFT2 SHISA9 SLC45A4 SLC4A11 SPINDOC STRA6 TMEM132A TPD52L1 TWIST2 WNT9A WSCD1 XXYLT1 ZNF430 ZNF431 ZNF714 ZNF738

Column: CAS-116-3066-s010.xlsx-Liver_down-Liver_M_1293
Genes (9): AMPD3 APOBR CHRFAM7A GPSM3 PRKCD SH3BP1 SIRPD SRI SYK

Column: CAS-116-3066-s010.xlsx-Liver_down-Liver_M_1297
Genes (38): ARHGEF3 CADPS CCND2 CCNJL CERKL CFAP92 CYRIA CYSLTR2 DOCK11 EMB ETS1 F13A1 FAM124A FAM228A FGL2 GPR132 ICOS IL23R ITGA4 ITPKB MICB P2RY8 PPP1R16B PRKCH PRR5L PTGER2 PTGER4 RASGEF1A RGS10 S100Z SLC4A8 STK17B TAGAP TMEM255A TTYH2 TYROBP VAV3 WIPF1

Column: CAS-116-3066-s010.xlsx-Liver_down-Liver_M_1357
Genes (20): ADGRG1 ADPRHL1 AP3M2 ARHGAP8 CARD6 CD44 CILP2 FCHO1 IFI16 IGSF9B OSR1 PLEKHS1 PRRX1 PTGES RTL6 SEL1L3 THNSL2 TNFRSF11A TNFRSF8 ZFC3H1

Column: CAS-116-3066-s010.xlsx-Liver_down-Liver_M_1363
Genes (8): ABL1 BAK1 E2F3 FRMD8 GK GYG1 SERPINB1 TAF1B

Column: CAS-116-3066-s010.xlsx-Liver_down-Liver_M_1549
Genes (37): ANLN BUB1 BUB1B CDC25C CDCA2 CDK1 CENPE CENPF CEP55 DEPDC1 E2F8 HMMR IQGAP3 KIF14 KIF15 KIF18A KIF20A KIF23 KIF4A KIFC1 MELK MKI67 NCAPG NEK2 NUSAP1 PIF1 PRR11 RIBC2 RUMY3 SGO2 SPC25 TLCD3B TOP2A TROAP TTK UBE2C UBE2T

Column: CAS-116-3066-s010.xlsx-Liver_down-Liver_M_1559
Genes (44): AEBP1 CA8 CDH6 CLMP COL11A1 COL13A1 COL8A1 COMP CPXM2 CPZ DCLK2 DOK5 DPEP1 DPYSL2 EEIG2 FAM135B GALNT17 GJA5 GPC3 GPR78 ITGBL1 KCNK2 KCNQ3 LTBP2 LY6H MITF MMP2 MYOF NUDT11 PAPLN PKNOX2 PRPH2 RASAL2 RHBDF1 SERPINE2 SFRP4 SGCA SLC45A1 SLITRK4 SPON1 STMN2 TBX18 TTLL10 WT1

Column: CAS-116-3066-s010.xlsx-Liver_down-Liver_M_1561
Genes (23): C4orf46 CCNE1 CDC45 CDT1 CENPH CENPM CSPG5 E2F1 EME1 FAM111B FANCI MCM5 MCM6 MCM7 MIS18A NSD2 ORC1 ORC6 PKMYT1 RMI2 UHRF1 WDHD1 WDR76

Column: CAS-116-3066-s010.xlsx-Liver_down-Liver_M_281
Genes (19): AREG ARID5B BMP10 CCL2 CH25H CMIP CXCL3 FFAR3 GPR183 GPR84 GUCY2D HAS1 HBEGF KLF4 NRARP RGS2 RNF122 SNRK THBS1

Column: CAS-116-3066-s010.xlsx-Liver_down-Liver_M_32
Genes (115): ADA2 ADAP2 ADGRE1 AIF1 APOL4 ARHGAP30 ARHGAP4 ARRB2 ATP8A1 BEND4 BIN2 BTK C16orf54 CABCOCO1 CARD16 CASP1 CD163L1 CD300A CD72 CD74 CD84 CELF2 CGAS CHIT1 CIITA CLEC17A CRYBB1 CTSS CYBB CYP2S1 DOCK10 DOK2 EVI2B FABP3 FNBP1 FYB1 GAB3 GCNT1 GPR85 HDAC9 HLA-DMA HLA-DMB HLA-DOA HLA-DPA1 HLA-DPB1 HLA-DQA1 HLA-DQA2 HLA-DQB1 HLA-DQB2 HLA-DRA HLA-DRB1 HLA-DRB5 IFITM1 IGSF6 IKBKE IL10RA IL15 ITGB2 ITLN1 KCNK13 LCP2 LILRA1 LILRB1 LPAR5 LPCAT2 LST1 M1AP MILR1 MPPED2 MS4A14 MX2 MYO1F NCKAP1L NELL2 OTOA P2RY6 PARVG PDE6G PIK3CG PIK3R6 PLAC8 PLCB2 PLEK PLEKHA2 PRKCB PTCRA PTPN6 RAB39B RAB41 RAC2 RASGRP2 RIMS1 RNASET2 RNF135 RTN1 SIGLEC9 SNX20 SOWAHD SPIC ST8SIA4 SULT1A4 TASL TIFAB TLR6 TMC6 TMEM26 TMEM63C TNFSF8 UCP2 VAV1 WAS WDFY4 XCR1 ZNF280B ZNF385A

Column: CAS-116-3066-s010.xlsx-Liver_down-Liver_M_33
Genes (135): ACSBG1 AGO3 ANLN APOBEC3B ARHGAP11A ARHGAP11B ASPM ATAD2 AURKB BIRC5 BLM BUB1 BUB1B C5orf34 CCDC34 CCNA2 CCNB1 CCNB2 CCNF CDC20 CDC25C CDCA2 CDCA3 CDCA8 CDK1 CDKN2C CDKN3 CENPA CENPE CENPF CENPL CEP128 CEP152 CEP55 CIP2A CKAP2 CKAP2L DEPDC1 DEPDC1B DIAPH3 DLGAP5 DMC1 E2F2 E2F7 E2F8 ECT2 ERCC6L ESCO2 ESPL1 EXO1 FANCA FOXM1 GMNN GPR137C GTSE1 HASPIN HJURP HMGB2 HMMR INCENP IQGAP3 IRF5 KASH5 KIF14 KIF15 KIF18A KIF18B KIF20A KIF23 KIF27 KIF2C KIF4A KIFC1 LMNB1 LRRC75A MELK MKI67 MKRN2 MNS1 MYBL2 NCAPG NDC80 NEIL3 NEK2 NEMP1 NUF2 NUSAP1 PARPBP PBK PCLAF PIF1 PIMREG PLK1 PLK4 PRC1 PRR11 PTTG1 RACGAP1 RAD51 RAD9B RDM1 RECQL4 RHNO1 RIBC2 RPA1 RRM2 RUMY1 RUMY2 RUMY3 RUMY4 SAPCD2 SGO1 SGO2 SHCBP1 SKA1 SKA2 SMC1B SMG6 SPC25 STMN1 TACC3 TICRR TK1 TLCD3B TMEM107 TOP2A TPX2 TRAPPC2B TROAP TTK UBE2C UBE2T USP1 WDR62 ZNF367

Column: CAS-116-3066-s010.xlsx-Liver_down-Liver_M_337
Genes (15): C3orf52 CTXN1 CXCL5 DPF3 ELOVL7 FGF19 ITGA2 JPH3 LAMC2 MELTF NCEH1 RARRES1 SNAP25 TMC7 TMEM243

Column: CAS-116-3066-s010.xlsx-Liver_down-Liver_M_362
Genes (93): AGO3 ANLN APOBEC3B ASPM AURKB BLM BUB1 BUB1B C5orf34 CCNB1 CCNB2 CDC20 CDC25C CDCA2 CDK1 CDKN3 CENPA CENPE CENPF CENPL CEP55 CIP2A CKAP2L DEPDC1 DEPDC1B DIAPH3 DLGAP5 E2F2 E2F7 E2F8 ECT2 ESPL1 EXO1 FANCA GTSE1 HASPIN HJURP HMGB2 HMMR IQGAP3 KIF14 KIF15 KIF18A KIF18B KIF20A KIF23 KIF27 KIF2C KIF4A KIFC1 LRRC75A MELK MKI67 MYBL2 NCAPG NDC80 NEIL3 NEK2 NUF2 NUSAP1 PARPBP PBK PIF1 PIMREG PLK1 PLK4 PRC1 PRR11 PTTG1 RAD51 RECQL4 RHNO1 RIBC2 RRM2 RUMY1 RUMY2 RUMY3 RUMY4 SAPCD2 SGO2 SHCBP1 SKA1 SMC1B SPC25 TICRR TLCD3B TMEM107 TOP2A TRAPPC2B TROAP TTK UBE2C UBE2T

Column: CAS-116-3066-s010.xlsx-Liver_down-Liver_M_363
Genes (16): ATAD2 BIRC5 CCNA2 ERCC6L ESCO2 FOXM1 LMNB1 PCLAF RDM1 SGO1 TACC3 TK1 TPX2 USP1 WDR62 ZNF367

Column: CAS-116-3066-s010.xlsx-Liver_down-Liver_M_37
Genes (398): ABCD1 ABI3BP ACTR3B ADAMTS10 ADAMTS12 ADAMTS2 ADAMTSL1 AGPAT5 AIF1L AKT3 ALDH16A1 AMIGO2 AMPH ANGPT2 ANO4 ANXA13 AOC3 AP1G2 APP ARHGAP44 ARHGAP6 ASTN1 ATP1B2 ATP8B4 B3GALNT1 B3GNT9 BCAS4 BEGAIN BGN BHLHE22 BMP3 C1QTNF5 C1QTNF7 C1orf54 C20orf204 C7 C8orf88 CALCRL CALHM5 CAMSAP3 CAP2 CAPN13 CARNS1 CASR CAV1 CAVIN3 CBR3 CCDC102A CCDC136 CCDC3 CD109 CD226 CD34 CDC14A CDH13 CDKL1 CDKL2 CDKN1C CEP112 CEP126 CERCAM CLEC11A CLSTN1 CNPY4 COASY COL14A1 COL1A1 COL1A2 COL21A1 COL3A1 COL5A1 COL5A2 COL6A3 COL8A2 COLEC11 COQ8A CPA4 CRACD CRHR2 CRIP2 CRTAP CSGALNACT1 CTBP2 CTF1 CYBRD1 CYGB CYP26A1 CYS1 DACT1 DCTD DCUN1D2 DENND2A DKK3 DLG3 DNAH14 DNAJC5B DPEP2 DSCAML1 EDARADD EDN1 EFCAB6 EFCC1 EFEMP2 EFHC2 ELN ELOA EMCN ENG EPB41L1 EPHA3 ERVFRD-1 EVA1B EXD1 F2R FAM107A FAM131B FAM13C FAM163A FAM163B FAM171B FBN1 FEZ1 FHOD3 FKBP9 FMO2 FMOD FNDC11 FNTB FOLR1 FRMPD4 FSTL1 FXYD6 GAL3ST4 GALNT7 GDF11 GDF6 GDPD5 GGT5 GLI3 GNA14 GNB4 GNG11 GPM6A GPR180 GPX8 GRINA GRK5 GTF2A1L GUCY1A2 HACD4 HECW1 HEPH HHIPL1 HPGDS HRH1 HTR7 HVCN1 HYDIN ICA1L IFI27L2 IGFBP7 IL18 IL34 IL5RA INSC INTS6L IRF2BP1 ISLR ITGA11 ITGA9 ITM2C JDP2 KAZALD1 KIF17 KIF26A LAMA4 LAMB2 LCA5 LDOC1 LIG3 LPAR1 LRP4 LRRC15 LRRC36 LRRC4B LRRC61 LRRK1 LTBP1 LTC4S MAML2 MAP1A MAP3K11 MARVELD1 MED24 MEF2C MEIS1 MEX3B MFN2 MIS18BP1 MMP16 MMP23B MMP28 MRC1 MRPL49 MTG1 MXRA7 MYCBPAP MYH10 MYLIP MYO10 NALCN NBDY NBEA NCK2 NDN NEO1 NHLRC4 NID1 NID2 NIPSNAP2 NIPSNAP3B NOX4 NPAS3 NPHP1 NPY5R NR2F1 NTN4 NUDT19 OLFM1 OSBPL10 P2RY1 P3H2 P3H4 PAK4 PAM PAXIP1 PBX1 PCDH7 PCDHA7 PCDHB3 PCDHB6 PCDHB9 PCED1B PCSK5 PDE1A PDE8B PDGFRA PEAR1 PEG10 PEX5 PGR PHOSPHO1 PKHD1 PLCH1 PLCXD3 PLPP1 PLPP7 PLXDC2 PNMA2 POLD2 POSTN PPP1R9A PRCD PRICKLE1 PRICKLE2 PRKD1 PRTFDC1 PTN PTPN13 PTPRM PTPRN2 PWWP3B RADX RAF1 RAMP1 RAPSN RARB RBMS2 RBMS3 RBPMS2 RCSD1 RECK REM1 RGS4 RGS7BP RHEX RIMS3 RIPPLY3 RNF144A RNF212 ROBO1 ROR1 RORB RPUSD4 RRAS RTN2 RUFY2 S100A13 SCIN SCPEP1 SCRN1 SDC3 SDK1 SDK2 SELP SEPTIN11 SERPINI1 SGCB SGCE SH3BGRL SHANK1 SIGLEC8 SLC16A8 SLC16A9 SLC22A5 SLC24A3 SLC66A3 SLC6A19 SLC8A1 SLC9A3 SLC9A9 SLC9B1 SMIM10 SNAP29 SNX29 SPARC SPATA6 SRPX STK32A STX7 SULT1C4 SVEP1 SYCP2 SYCP2L SYDE1 SYNC SYT3 TACC1 TBXA2R TCEAL1 TCF4 TCHH TCTN2 TESMIN TFF3 TGFBR2 THSD7B TIMP2 TIMP3 TMEM108 TMEM132E TMEM204 TMPRSS5 TNFRSF19 TNXB TOGARAM2 TPBG TRAM1L1 TRIM17 TRIOBP TRPC1 TSPAN15 TSPAN4 TUB TYRO3 UBAC2 UBXN8 UPK3B VAT1 VAV2 VCAM1 VSTM5 WDR17 WDR86 WLS WNT6 ZACN ZDHHC15 ZEB2 ZFP28 ZFP82 ZFPM2 ZNF135 ZNF185 ZNF273 ZNF320 ZNF439 ZNF486 ZNF506 ZNF607 ZNF653 ZNF677 ZNF71 ZNF793 ZNF804A ZNF816 ZNF816-ZNF321P ZNF83

Column: CAS-116-3066-s010.xlsx-Liver_down-Liver_M_378
Genes (238): ABCD1 ACTR3B ADAMTSL1 AKT3 ANGPT2 ANO4 AOC3 APP ARHGAP6 ASTN1 ATP8B4 B3GALNT1 BGN C1QTNF5 C1QTNF7 C8orf88 CALCRL CALHM5 CAMSAP3 CAP2 CAPN13 CAV1 CAVIN3 CCDC136 CCDC3 CD226 CD34 CDC14A CDH13 CDKL1 CDKL2 CDKN1C CEP112 CEP126 CERCAM CLSTN1 COASY COL14A1 COL1A2 COL3A1 COL5A1 COLEC11 COQ8A CRACD CRHR2 CRIP2 CSGALNACT1 CTBP2 CYBRD1 DACT1 DCTD DENND2A DKK3 DLG3 EDN1 EFCC1 EFHC2 EMCN ENG EPB41L1 EPHA3 EVA1B EXD1 F2R FAM107A FAM171B FBN1 FEZ1 FHOD3 FMOD FNDC11 FNTB FSTL1 FXYD6 GALNT7 GDF11 GDF6 GDPD5 GGT5 GLI3 GNA14 GNB4 GNG11 GPM6A GPR180 GRINA GRK5 GUCY1A2 HACD4 HECW1 HEPH HTR7 IFI27L2 IGFBP7 INTS6L IRF2BP1 ISLR ITGA11 ITGA9 ITM2C KIF17 KIF26A LAMA4 LCA5 LDOC1 LIG3 LRP4 LRRC15 LRRK1 LTBP1 MAML2 MAP1A MAP3K11 MEF2C MEIS1 MEX3B MFN2 MMP16 MMP23B MRPL49 MTG1 MXRA7 MYLIP MYO10 NALCN NBDY NBEA NCK2 NDN NID1 NID2 NIPSNAP3B NOX4 NPAS3 NPHP1 NR2F1 NUDT19 OLFM1 OSBPL10 P2RY1 P3H2 PAM PAXIP1 PCDHB3 PCDHB6 PCED1B PCSK5 PDE1A PDE8B PDGFRA PEAR1 PEX5 PLCXD3 PLPP7 PLXDC2 PNMA2 POLD2 PRICKLE2 PRKD1 PTN PTPN13 PTPRN2 RAF1 RARB RBMS2 RBMS3 RECK RGS4 RGS7BP RNF144A ROBO1 RORB RPUSD4 RRAS S100A13 SCIN SCPEP1 SCRN1 SDC3 SDK1 SDK2 SELP SEPTIN11 SGCB SGCE SH3BGRL SHANK1 SLC22A5 SLC24A3 SMIM10 SNX29 SPARC SPATA6 SRPX STK32A STX7 SULT1C4 SVEP1 SYCP2 SYDE1 SYT3 TBXA2R TCEAL1 TCF4 TCTN2 THSD7B TIMP2 TIMP3 TMEM108 TMEM132E TMEM204 TMPRSS5 TNXB TPBG TRIM17 TRPC1 TSPAN15 TUB TYRO3 UBAC2 VAV2 VCAM1 VSTM5 WLS ZACN ZDHHC15 ZEB2 ZFPM2 ZNF185 ZNF320 ZNF439 ZNF486 ZNF506 ZNF677 ZNF793 ZNF816 ZNF816-ZNF321P ZNF83

Column: CAS-116-3066-s010.xlsx-Liver_down-Liver_M_38
Genes (11): BIRC3 IL1B IRF1 NEURL3 NFKB2 NFKBIE NUAK2 PI3 RNF44 TRIM69 TTLL2

Column: CAS-116-3066-s010.xlsx-Liver_down-Liver_M_401
Genes (111): ABLIM2 ADAM33 AEBP1 ALDH1L2 ARHGEF10 ASB15 ASIC1 ASIC2 ATP10A CA8 CACNA1C CCDC8 CD47 CDH6 CHST10 CLMB CLMP CNTNAP1 COL11A1 COL13A1 COL16A1 COL8A1 COMP CORO6 CPXM2 CPZ CRLF1 DCLK2 DLK1 DOK5 DPEP1 DPY19L2 DPYSL2 EEIG2 EFEMP1 ENTREP2 FAAP20 FAM131C FAM135B FAM43B FBLIM1 FSIP1 GALNT17 GAS1 GJA5 GNB3 GPC3 GPR173 GPR78 GPR83 GSN HOXA3 HSPA2 IFT88 ITGBL1 KCNK2 KCNQ3 LAMP2 LGR6 LOXL1 LTBP2 LY6H MEIS3 MFAP2 MINDY4 MITF MMP2 MRC2 MTCL3 MYOF NAV3 NPRL3 NRL NRXN3 NUDT11 PAM16 PAPLN PKNOX2 PPP2R3A PRPH2 RAB7B RASAL2 RHBDF1 RNF112 ROR2 SERHL2 SERPINE2 SFRP4 SGCA SLC45A1 SLITRK4 SMARCD3 SOD3 SPECC1 SPON1 SRPX2 SSC5D STK32C STMN2 SYT5 TBX18 THSD7A TMEM59L TMSB15A TTLL10 UNC5B WT1 WTIP XYLT1 ZC3HAV1L ZNF853

Column: CAS-116-3066-s010.xlsx-Liver_down-Liver_M_405
Genes (25): CCDC80 CCL19 CCL21 COL15A1 COL4A5 COL4A6 COLGALT2 DNAH10 EPHB6 FNDC1 GLCE GPRIN2 GXYLT2 HUNK KITLG MEOX1 MOXD1 NPNT PHF24 PRRT3 PTGER3 THY1 TMEM119 TMSB15B TNFSF15
